Gene lists read by software from the paper's tables and supplementary files (Rummagene). Names were converted to human gene symbols, whatever the organism studied; row order is not kept.

Genes (8): C12orf57, C2, C3, C4A, C5, C6, C7, C9
Column: INT-37-3514.nxml--Ref

Paper: PMC8653072
